Gene lists read by software from the paper's tables and supplementary files (Rummagene). Names were converted to human gene symbols, whatever the organism studied; row order is not kept.

Genes (13): PSD3 SMG1 PHYH N4BP2L2 ADAMTS13 DMGDH LPA NRIP1 CYP2A7 DUSP16 ANKHD1 GLI2 AUTS2
Column: fgene-10-00431.nxml--Gene_symbol
Caption: network among differentially expressed circRNAs, miRNAs, and mRNAs in HCC (Figure 6A). 15 circRNAs (**Table 2**)  Information of circRNAs in Figure 5AGLI2N4BP2L2PSD3SMG1PHYHANKHD1NRIP1DUSP16AUTS2LPACYP2A7DMGDHADAMTS13

Paper: PMC6530380
